Paper: PMC13644121
Source: Rummagene, which extracts columns of genes from supplementary tables. Genes are given as human symbols even where the study used another organism, and not in the table's order.

Column: 12967_2026_8587_MOESM1_ESM.docx-1-Gene
Genes (13): IL4, ANGPT2, MMP2, IGFBP1, GAPDH, PTN, VEGFA, PRL, BMP2, LIF, OGN, CXCL8, PGF
